Gene lists read by software from the paper's tables and supplementary files (Rummagene). Names were converted to human gene symbols, whatever the organism studied; row order is not kept.

Genes (83): AGO2, ALMS1, ANKHD1, ANKRD17, ATXN2L, CCT6A, CEP170, CNOT1, CSDE1, DBN1, DCP1A, DDX5, DDX6, DHX15, DICER1, DVL2, DVL3, EDC4, EIF2S3, EIF3A, EIF4ENIF1, EIF4G1, EIF4G2, ELP4, FAM120A, FASN, FKBP4, FUBP3, FXR1, G3BP1, GCN1, GEMIN5, GIGYF1, GIGYF2, HAUS6, HDLBP, HELZ, HNRNPK, HNRNPL, HNRNPR, HSP90AB1, HSPA9, HSPD1, HSPH1, IGF2BP1, LARP1, LARP4, MISP, MYH9, NONO, NUCLEOLIN, NUFIP2, PABPC1, PATL1, PFAS, PRRC2A, PRRC2B, PRRC2C, PTBP1, RANBP2, RARS1, RC3H2, RPAP3, SERBP1, SMG7, STAT3, TARDBP, TJP1, TLN1, TNRC6A, TNRC6B, TNRC6C, TPR, UBAP2, UBAP2L, UNC45A, USP10, VCP, VCPIP1, XRN1, YTHDF2, YTHDF3, ZBTB33
Column: ncomms15690-s4.xlsx-Ago2-BioID_hits-Gene_names
Caption: Supplementary Data 3Proteomics dataset for Ago2 BioID

Genes (720): A2ML1, AAAS, ABCD3, ABCF1, ACACB, ACBD3, ACSL3, ACTBL2, ACTG1, ADAM9, ADAR, AFTPH, AHCTF1, AHCY, AHNAK, AHNAK2, AKAP1, AKAP10, AKAP13, ALDH9A1, ALMS1, ALOX12B, AMPH, ANKLE2, ANKRD11, ANKRD17, ANXA1, AP3D1, APBB2, ARFGAP1, ARFGAP3, ARFGEF1, ARFGEF2, ARFIP1, ARFIP2, ARG1, ARHGAP1, ARHGAP21, ARHGEF17, ARL13B, ARL6IP5, ASPH, ASPM, ASPRV1, ATF6, ATG3, ATL3, ATP1A1, ATP2A2, ATP2B1, ATP6AP2, ATP7A, ATRX, ATXN2, ATXN2L, AZGP1, BAG3, BAIAP2, BASP1, BAZ2A, BBX, BCAP31, BICDL2, BKGD, BLMH, BRAP, BUB1B, C1orf35, C2CD2, CAD, CALD1, CALML5, CAMLG, CAMSAP1, CANX, CAP1, CAPN1, CAPRIN1, CASP14, CAT, CAV1, CCDC43, CCDC47, CCN1, CCT3, CCT4, CCT6A, CCT7, CCT8, CD2AP, CD44, CDC25C, CDC42BPB, CDK5RAP3, CDKAL1, CEMIP2, CEP170, CEP85, CHD3, CHML, CHMP7, CIP2A, CKAP4, CKAP5, CKM, CLCC1, CLINT1, CLPTM1L, CLTC, CNN2, CNOT1, CNOT2, CNOT4, COL1A1, COPA, COPB1, COPB2, COPG2, CPA4, CPD, CPNE8, CPS1, CREG1, CRK, CRKL, CRNN, CRTC1, CSE1L, CSTA, CSTB, CSTF2, CSTF2T, CSTPP1, CTNNA1, CTPS1, CTSB, CUL3, CXADR, CYP51A1, DBN1, DCD, DCP1B, DCTN6, DDRGK1, DDX18, DDX21, DDX24, DDX27, DDX46, DDX6, DENND4C, DHCR7, DHX15, DHX30, DHX36, DHX9, DICER1, DIP2B, DKC1, DMD, DNAH12, DNAJB1, DNAJC1, DNM1L, DNMT1, DSC1, DSC3, DSG1, DSG2, DUS3L, DVL2, DYNC1H1, EBNA1BP2, ECM1, EDC3, EDC4, EEF1A2, EEF1D, EEF1G, EEF2, EFHD2, EGFR, EHBP1, EHBP1L1, EIF2A, EIF3F, EIF4B, EIF4ENIF1, EIF5, EIF5B, EIF6, ELOVL1, ELOVL5, ELP4, EMC2, EMD, ENO1, EPB41, EPB41L2, EPS15L1, ERF, ESYT2, EXOC4, FABP5, FAF2, FAM120A, FAM135A, FAM91A1, FASN, FAU, FBL, FKBP4, FKBP5, FKBP8, FLNA, FLNB, FLNC, FMR1, FNDC3A, FSCN1, FSIP2, FTSJ3, FUS, FXR1, FXR2, GALNT1, GAPVD1, GBA1, GBP1, GDA, GDPD3, GEMIN5, GGA3, GLRX, GNL2, GNL3, GOLGA2, GOPC, GORASP2, GOSR2, GOT2, GPATCH4, GPRC5A, GPRIN1, GRAMD2B, GRTP1, GSDMA, GTPBP4, H1-0, H1-10, H1-2, H1-5, HAL, HAUS6, HBB, HBS1L, HCFC1, HDLBP, HEATR1, HELZ, HGS, HLA-C, HLCS, HM13, HMOX2, HNRNPA0, HNRNPL, HNRNPM, HSD17B12, HSP90AB1, HSPD1, HSPH1, IBTK, IFIT5, IFRD1, IGF2BP1, IGF2BP2, IGF2BP3, IGF2R, IKBIP, INF2, IPO7, ITGB1, ITGB5, ITPRID2, JUP, KANK2, KARS1, KIAA0319L, KIAA1549, KIF13B, KIRREL1, KLC2, KNOP1, KPLCE, KPNA2, KPRP, KRT1, KRT18, KRT2, KRT23, KRT76, KRTAP11-1, KTN1, LARP1, LARP4, LARP7, LARS1, LASP1, LBR, LEMD3, LGALS7, LIMA1, LIMCH1, LMAN1, LMNA, LMNB1, LMNB2, LMO7, LNPEP, LONP1, LRCH4, LRP8, LRPPRC, LRRC59, LRSAM1, LSG1, LSM14A, LSM14B, LTV1, LYAR, LYPLA2, LYSMD3, LYZ, MACO1, MACROH2A1, MAP4, MARCKS, MARF1, MAVS, MBOAT7, MCAM, ME1, MICALL1, MISP, MKI67, MON2, MOSPD2, MPHOSPH8, MRC2, MRE11, MRTFB, MTDH, MUC13, MXRA7, MYH14, MYH9, MYOF, NAP1L1, NAP1L4, NAT10, NCAPG, NCCRP1, NDC1, NECTIN3, NES, NEU2, NHERF1, NHS, NIFK, NONO, NOP2, NOP56, NOP58, NPLOC4, NPM1, NQO1, NSDHL, NUCLEOLIN, NUFIP2, NUMBL, NUP133, NUP153, NUP155, NUP160, NUP35, NUP42, NUP98, OCIAD1, OSBPL11, OSBPL2, OSBPL9, PA2G4, PABPC1, PAICS, PAN3, PARP1, PATL1, PBXIP1, PC, PCBP1, PCBP2, PCCA, PDAP1, PDCL, PDE3A, PDE3B, PDLIM5, PDLIM7, PDZD8, PFAS, PGRMC1, PGRMC2, PHACTR4, PIGR, PIGU, PIP, PKMYT1, PKP1, PLA2G4A, PLD3, PLEKHA5, PLEKHA6, PLIN3, PLXNB2, PNN, PODXL, POF1B, POLR1F, POLR1G, POM121, POM121C, PPP1R37, PPP5C, PRB4, PRDX1, PREB, PRKCG, PRKDC, PRKRA, PRMT7, PRP4K, PRPF8, PRR11, PRRC2A, PRRC2B, PRRC2C, PSMA1, PSMA3, PSMA5, PSMA6, PSMB2, PSMC2, PSMD1, PSMD12, PSMD14, PSMD4, PTBP1, PTDSS1, PTPN1, PTPN2, PUF60, PXN, PYM1, R3HCC1, RAB11FIP1, RAB11FIP2, RAB7A, RABEP1, RABGAP1, RABL3, RABL6, RACK1, RAI14, RALGAPB, RANBP2, RANGAP1, RAPH1, RARS1, RBBP6, RBM34, RBMS2, RBMX2, RC3H1, RCC2, RDH11, RELCH, RETREG1, RETREG2, RHOT2, RICTOR, RINT1, RNPS1, RPAP3, RPL13, RPL14, RPL18, RPL18A, RPL19, RPL21, RPL23A, RPL27, RPL29, RPL32, RPL34, RPL35, RPL36AL, RPL37, RPL4, RPL5, RPL6, RPL7A, RPL8, RPLP2, RPN1, RPS23, RPS26, RPS3, RPS3A, RPS6, RPS8, RRBP1, RRP1B, RSBN1L, RSL1D1, RTN3, RTN4, RUVBL1, S100A14, S100A7, S100A8, S100A9, S100P, SBSN, SCAMP1, SCD, SCFD1, SCGB1D2, SCYL2, SDCBP, SDF4, SDHA, SEC16A, SEC22B, SEC24A, SEC24B, SEC61A1, SEC61B, SEC63, SEMA4C, SENP1, SENP2, SERPINA12, SERPINB12, SERPINB3, SERPINB5, SF1, SF3B3, SFPQ, SLC16A1, SLC16A3, SLC1A5, SLC22A4, SLC25A6, SLC33A1, SLC35A2, SLC38A1, SLC38A2, SLC3A2, SLC4A7, SLC7A5, SLITRK5, SLK, SMARCC1, SMG1, SMG7, SMPD4, SMR3B, SNAP23, SNAP29, SND1, SNRNP200, SNX1, SNX2, SNX6, SOAT1, SON, SPAG5, SPCS2, SRP54, SRP68, SRPRA, SRPRB, SSR1, SSR4, SSRP1, STAT1, STAT3, STBD1, STEAP3, STIM1, STIM2, STING1, STK38, STT3B, STX10, STX12, STX18, STX7, SUGT1, SUMO1, SYAP1, SYNCRIP, SYNM, SYT7, TAF3, TAGLN2, TANGO6, TAOK1, TARS1, TBC1D12, TBC1D14, TBC1D8, TBL2, TBL3, TCOF1, TCP1, TDRD3, TEX264, TF, TFCP2, TFRC, TGM1, TGM3, TGM5, TLN1, TMCO1, TMED8, TMEM115, TMEM201, TMEM209, TMEM214, TMEM237, TMEM38B, TMEM87A, TMPO, TMX1, TMX4, TNFRSF10A, TNPO1, TNRC6A, TNRC6B, TNRC6C, TOP1, TOR1AIP1, TOR1AIP2, TOX4, TPR, TRAPPC9, TTF1, TTN, TUBA1B, TUFM, TWF1, TXN, U2SURP, UBAP2, UBAP2L, UBE2J1, UBIAD1, UBP1, UBXN4, UBXN8, UFL1, UNC45A, UNC93B1, UPF1, USE1, USP10, USP14, USP15, USP33, USP42, USP7, USP8, VANGL1, VAPA, VAPB, VAT1, VCPIP1, VDAC1, VDAC2, VEZT, VKORC1L1, VMA12, VPS45, VPS51, VPS8, VRK2, VTI1B, WARS1, WWC1, WWOX, XPC, XRCC6, XRN1, YIF1A, YKT6, YTHDF1, YTHDF2, YWHAZ, ZBTB33, ZC3H15, ZC3HAV1, ZDHHC5, ZMPSTE24, ZNF296, ZNF326, ZNF622, ZNF644
Column: ncomms15690-s4.xlsx-Complete_dataset_with_controls-Gene_names; ncomms15690-s2.xlsx-Complete_dataset_with_controls-Gene_names; ncomms15690-s3.xlsx-Complete_dataset_with_controls-Gene_names
Caption: Supplementary Data 3Proteomics dataset for Ago2 BioID

Genes (9): CDC25C, CKAP5, CTNNA1, HBS1L, LMO7, PLEKHA5, TGM3, WWC1, YWHAE
Column: ncomms15690-s2.xlsx-CDC25C_WT_enriched_hits-Gene_names
Caption: Supplementary Data 1Proteomics dataset for Cdc25C/14-3-3e split BioID

Genes (49): AGO2, ALMS1, ANKHD1, ANKRD17, ATXN2L, CEP85, CIP2A, CNOT1, CNOT4, CSDE1, CSTF2, CSTF2T, DDX6, DVL2, EDC4, EIF4ENIF1, FMR1, FXR1, FXR2, GIGYF1, GIGYF2, HBS1L, HELZ, MISP, NCKAP5L, NUFIP2, PABPC1, PATL1, PCBP1, PCBP2, PDLIM7, PRRC2A, RANBP2, RC3H2, RPSA, RUVBL1, SMG7, SYNM, TFCP2, THADA, TNPO1, TNRC6A, TNRC6B, TNRC6C, UBAP2, UBAP2L, XRN1, YTHDF2, YTHDF3
Column: ncomms15690-s3.xlsx-Ago2-TNRC6C_enriched-Gene_names
Caption: Supplementary Data 2Proteomics dataset for TNRC6C/Ago2 and Dicer/Ago2 split BioID

Genes (14): ACLY, AGO2, CDC37, DICER1, DYNC1H1, GNL2, HSP90AA1, HSP90AB1, HSPA8, POLR1F, PPP5C, RPAP3, STIP1, UNC45A
Column: ncomms15690-s3.xlsx-Ago2-Dicer_enriched-Gene_names
Caption: Supplementary Data 2Proteomics dataset for TNRC6C/Ago2 and Dicer/Ago2 split BioID

Paper: PMC5467174
